Paper: PMC6407923
Source: Rummagene, which extracts columns of genes from supplementary tables. Genes are given as human symbols even where the study used another organism, and not in the table's order.

Column: elife-44239.nxml--H_sapiens
Caption: et al., 2016; Weir et al., 2016. There are 13 Ctf19c subunits (Figure 1A, **Table 1**)  Ctf19c/CCAN proteinsCENP-ACENP-CCENP-NCENP-LCENP-ICENP-HCENP-KCENP-MCENP-OCENP-PCENP-QCENP-UCENP-RCENP-TCENP-W
Genes (14): CENPA, CENPC, CENPH, CENPI, CENPK, CENPL, CENPM, CENPN, CENPO, CENPP, CENPQ, CENPT, CENPW, ITGB3BP
